Paper: PMC12140648
Source: Rummagene, which extracts columns of genes from supplementary tables. Genes are given as human symbols even where the study used another organism, and not in the table's order.

Column: dmm-18-052137.nxml-Table_1-Unnamed_0
Genes (8): CXCL1, IL7, IL6, CXCL10, IL15, IL10, IL18, CCL2

Column: dmm-18-052137-s1.pdf-0-Unnamed_0; dmm-18-052137-s1.pdf-1-Unnamed_0; dmm-18-052137-s1.pdf-3-Cytokines; dmm-18-052137-s1.pdf-4-Unnamed_0
Genes (10): IL7, CXCL10, IL10, IL18, CXCL1, TNF, IL15, IL2, IL6, CCL2
